Paper: PMC11920211
Source: Rummagene, which extracts columns of genes from supplementary tables. Genes are given as human symbols even where the study used another organism, and not in the table's order.

Column: 42003_2025_7899_MOESM3_ESM.xlsx-MAGECK_output_related_to_Fig_1B-id
Genes (240): ACAT1, ACTL6B, ASH2L, ASXL1, ASXL2, ASXL3, ATAD2, ATAD2B, ATRX, BAZ1A, BAZ1B, BAZ2A, BAZ2B, BPTF, BRD1, BRD2, BRD3, BRD4, BRD7, BRD8, BRD9, BRDT, BRPF1, BRPF3, BRWD1, BRWD3, CARM1, CBX1, CBX2, CBX3, CBX4, CBX5, CBX6, CBX7, CBX8, CDY1, CDYL, CHAF1A, CHAF1B, CHD1, CHD1L, CHD2, CHD3, CHD4, CHD5, CHD6, CHD7, CHD8, CHD9, CLOCK, CREBBP, CXXC1, DMAP1, DNMT1, DNMT3A, DNMT3B, DNMT3L, DOT1L, DTX3L, EED, EHMT1, EHMT2, ELP3, EP300, EP400, ERCC6, EZH1, EZH2, GTF3C4, H2AZ1, HAT1, HCFC1, HDAC1, HDAC10, HDAC11, HDAC2, HDAC3, HDAC4, HDAC5, INO80, JARID2, JMJD1C, JMJD4, JMJD6, JMJD7, JMJD8, KAT2A, KAT2B, KAT5, KAT6A, KAT6B, KAT7, KAT8, KDM1B, KDM3A, KDM3B, KDM4A, KDM4B, KDM4C, KDM4D, KDM5B, KDM5C, KDM5D, KDM6A, KDM6B, KDM7A, KDM8, KMT2A, KMT2C, KMT2E, KMT5A, KMT5B, KMT5C, L3MBTL1, MACROH2A2, MBD1, MBD2, MBD3, MBD4, MECOM, MECP2, MMP8, MORF4L1, MSL3, MTA1, MTA2, MTA3, NAP1L1, NAP1L2, NAP1L3, NAT10, NCOA1, NCOA2, NCOA3, NSD1, NSD2, NSD3, OGA, PADI4, PARP1, PAXIP1, PBRM1, PCGF2, PHF1, PHF2, PHF8, PPHLN1, PRDM1, PRDM10, PRDM11, PRDM12, PRDM13, PRDM14, PRDM15, PRDM16, PRDM2, PRDM4, PRDM5, PRDM6, PRDM8, PRDM9, PRMT1, PRMT2, PRMT5, PRMT6, PRMT7, PRMT8, RBBP4, RBBP5, RBX1, RIOX1, RIOX2, RNF168, RNF2, RNF20, RNF8, SATB1, SETD1A, SETD2, SETD3, SETD4, SETD6, SETD7, SETDB1, SETDB2, SETMAR, SFMBT1, SFMBT2, SHPRH, SIN3A, SIN3B, SIRT1, SIRT2, SIRT3, SIRT4, SIRT5, SIRT6, SIRT7, SMARCA1, SMARCA2, SMARCA4, SMARCA5, SMARCAD1, SMARCAL1, SMARCC2, SMARCD1, SMARCD3, SMARCE1, SMYD1, SMYD2, SMYD3, SMYD4, SMYD5, SP100, SRCAP, SSRP1, SUPT16H, SUV39H1, SUV39H2, TAF1, TET1, TET2, TET3, TRIM24, TRIM33, TRIM66, TTF2, UBE2A, UBE2B, UBE2E1, UBE2I, UBR2, UHRF1, USP22, USP44, UTY, WDR5, WDR82, ZMYND11, ZMYND8
